Paper: PMC3412905
Gene lists read by software from the paper's tables and supplementary files (Rummagene). Names were converted to human gene symbols, whatever the organism studied; row order is not kept.

Column: NIHMS374717-supplement-table_5.xlsx-Tier1-Supplementary_Table_5_Sequence_mutations_including_both_substitution_variants_and_indels_for_WGS_cases
Caption: predicted to be deleterious, suggesting a selective pressure for SNVs that impact protein coding (**Supplementary Table 5**)
Genes (823): AADACL2, ABCA4, ABCB9, ABCG1, ABCG2, ABCG4, ABHD17C, ABI3BP, ABL2, ACAN, ACSM2A, ACVR1C, ADAM12, ADAMTS20, ADCYAP1R1, ADGRB3, ADGRL3, AGGF1, AHNAK2, AKAP9, AKNA, AKR1B10, ALDH1L1, ALDH3B2, ALDH5A1, ALPK2, ALX1, AMER3, AMPD3, ANK1, ANKMY2, ANKRD11, ANKRD12, ANKRD55, ANO1, ANO3, ANO6, ANPEP, APBB2, APOL2, APOL6, AQP2, AQP3, ARL16, ARPC1B, ASB11, ASPH, ATG2A, ATP10B, ATP12A, ATP13A1, ATP13A4, ATP8A1, ATP8B3, ATXN1L, B3GALT5, B3GNT2, BACH2, BAZ2B, BBIP1, BCAR3, BCL11B, BMP3, BRSK1, BSDC1, BST1, BTBD8, BTNL3, C14orf119, C1orf21, C5, C8orf33, CA14, CA2, CACNA1D, CAMK2D, CANX, CAPN13, CAST, CATSPERD, CATSPERE, CBX5, CBY1, CCDC146, CCDC32, CCDC50, CCDC6, CCDC63, CCDC8, CCDC97, CCL18, CCNF, CD1A, CD200R1L, CD5, CD59, CDC42BPB, CDH1, CDH18, CDH20, CDK20, CDKN1A, CELSR3, CEMIP2, CENPT, CEP128, CFAP44, CFAP54, CFAP61, CFAP97, CHD6, CHD7, CHIT1, CHST6, CILP, CIMAP3, CLDN1, CLEC10A, CLEC2D, CLEC4D, CLMN, CLRN1, CLTCL1, CNKSR1, CNOT12, CNOT8, CNTLN, CNTN1, CNTN5, CNTNAP5, COA6, COL12A1, COL16A1, COL19A1, COL2A1, COL4A1, COL4A3, COL5A1, COL5A2, COL8A2, COPA, CORO1A, CORO7, CPNE5, CRAMP1, CREBBP, CREBL2, CREBZF, CRLF1, CSF2RB, CSF3R, CSMD1, CSMD2, CSMD3, CSNK2B, CSRNP2, CST9, CSTF1, CTCF, CTIF, CTNNB1, CTR9, CTSC, CTSS, CUL1, CXCR2, CYLD, CYTIP, DAB1, DAB2, DAB2IP, DACT2, DAG1, DBT, DCANP1, DCDC1, DCDC2, DCHS2, DCTN1, DCX, DDHD1, DDX3X, DDX60, DELE1, DEPDC5, DHDH, DLGAP2, DMP1, DNAH1, DNAH14, DNAH3, DNAH8, DNAJB6, DNAJB9, DNAL1, DOC2A, DOCK1, DOCK8, DOK6, DRC5, DSCC1, DST, DTHD1, DTL, DUOX2, DUXA, DYNC1H1, E2F7, ECT2, EDARADD, EFCAB13, EFHC1, EFNB1, EGLN1, EHMT1, EID1, EIF2AK3, EIF3G, ELAVL1, ELL2, ELMO1, ELMO2, ELMOD3, EMB, EMC4, EMCN, EML4, ENAH, ENAM, ENPP2, ENPP4, ENTREP2, EPHA7, EPHB3, EPHB6, ERAP2, EVI2A, EVPL, EXO1, EYA2, EYS, F2RL2, FAM107A, FAM133A, FAM135B, FAM13A, FAM161B, FAM186A, FAM194C, FAM20A, FAM50A, FAM91A1, FAP, FASN, FAT1, FBXL5, FCAMR, FCGR1A, FCGR3B, FCRL2, FGD3, FGF12, FGFR1, FGFRL1, FHIP2A, FLCN, FOXN2, FOXP2, FREM2, FRK, FSIP2, FUT1, FUT3, GAA, GAB1, GAB3, GABRA4, GABRE, GABRG1, GAGE10, GALNT3, GDF5, GFI1B, GJA3, GK5, GLRB, GNA12, GNB4, GNG12, GNG7, GOT1L1, GP1BA, GPAM, GPRIN2, GREB1, GRHL2, GRIA4, GSPT1, GTF3C2, GULP1, GYG1, GZF1, H2BC15, H4C13, H4C3, HAL, HAUS2, HCFC1, HDAC2, HDAC9, HEMK2, HHLA1, HIVEP3, HK2, HLA-DOA, HMGN3, HOOK3, HR, HRH1, HRH4, HROB, HSPA4, HTRA3, IFIH1, IFIT3, IFT54, IL1RAP, IL1RAPL2, IL21R, ILF3, INHBE, INSC, INTS12, IP6K1, IPCEF1, IREB2, IRS2, IRX2, ITFG2, ITIH3, ITK, ITPRIPL2, JAK1, JAK3, JAKMIP2, JAKMIP3, JAML, KANSL1, KAT6A, KAT8, KCNH4, KCNJ2, KCNK18, KCNK5, KCNMB2, KCTD21, KDM1A, KDM3A, KDM4C, KDM5B, KDM6A, KDM7A, KHNYN, KIAA1210, KIF1A, KIF26B, KIF5C, KIF7, KLHL14, KLHL3, KLK11, KLRC1, KNCN, KRT35, KSR2, LAIR2, LCE4A, LCN2, LEKR1, LEMD3, LHCGR, LILRA1, LLPH, LMAN1, LRFN2, LRP1, LRP1B, LRRC49, LRRC4C, LRRC8A, LRRC8C, LRRC8E, LRRK1, LRRK2, LRTOMT, LSAMP, LTF, LUC7L3, LY6G6D, LY75-CD302, MAB21L2, MACC1, MADD, MAN1B1, MAP3K14, MAP6D1, MARVELD3, MAST4, MATN3, MCF2L, MDM4, MED12, MED13, MICAL2, MICAL3, MIPOL1, MIS12, MKRN2, MLF1, MMACHC, MMP16, MMP27, MOGAT3, MRGPRX4, MS4A7, MS4A8, MT3, MTCL3, MTMR11, MTTP, MTUS2, MUC12, MUC16, MUC17, MUC20, MUC4, MYADM, MYO10, MYO3B, MYO9A, MYOM2, MYOZ1, MYPOP, NALCN, NAV2, NCAPD2, NCAPD3, NCOR1, NEB, NEFL, NEK5, NFRKB, NIN, NIPA1, NIPAL3, NKD1, NKD2, NLRC5, NLRP4, NLRP5, NMRK2, NOD1, NOP9, NOVA1, NPC1L1, NPR3, NPTX1, NR2E3, NRAP, NRF1, NRP1, NRXN3, NUDT21, NUP214, NVL, OC90, OLFM4, ONECUT2, OPLAH, OPN4, OPN5, OPRM1, OR10A2, OR10K1, OR10P1, OR2H2, OR2K2, OR3A3, OR51L1, OR5M3, OR6C6, OR6K3, OR6Q1, OR8K3, OSBPL6, OSCP1, OTOF, OTOGL, P2RY14, P3H2, P3H3, PABPC4, PALM2AKAP2, PAPPA2, PAQR3, PARP2, PAX3, PAX6, PBRM1, PBX1, PCDH11X, PCDH9, PCDHGB3, PCGF3, PDCD1, PDE8B, PDGFC, PDIA4, PEAK1, PFKP, PGAP1, PGAP4, PGLYRP3, PHACTR2, PHF2, PHKB, PHLDB2, PIGO, PIK3CA, PITPNM2, PIWIL4, PKHD1, PLA2R1, PLEC, PLEKHA5, PLEKHA6, PLEKHH1, PLK2, PLXDC1, PLXNA4, PNCK, PNPLA4, POLA2, POLD4, POLQ, POLR2B, POLR3K, POTEA, PPFIBP1, PPP1R12A, PPP2R2D, PPP2R5B, PPP4R3C, PPP4R4, PRAME, PRDM14, PRDM15, PRDM16, PRKACG, PRKAG2, PRKCSH, PRLR, PRR32, PRRC1, PRRG3, PRRT2, PRSS37, PRTG, PSD2, PSD3, PSG3, PSMC3, PTCH1, PTCHD4, PTP4A1, PTPRH, PTPRN, PTPRO, PVALB, PWWP2A, RAB11FIP1, RAB22A, RAB32, RAB6C, RABAC1, RALA, RASA1, RBBP5, RBMX, RBP3, RC3H2, RCSD1, RELL1, REPS2, RETREG3, RFPL3, RFX4, RFX7, RGPD8, RGS21, RGS9, RHOV, RIMBP2, RNASEK, RNF103, RNF7, RNMT, ROCK2, ROS1, RP1, RPE65, RPGR, RPL39L, RPRD2, RPS23, RSAD2, RUNX1, RUSF1, RYR1, RYR2, RYR3, SACM1L, SAMD9, SAMD9L, SCAF4, SCML2, SCPEP1, SCYL2, SDC2, SDE2, SEC23B, SEL1L, SEMA5A, SEMA6A, SEPTIN7, SERPINB11, SERPINB2, SERPINE2, SERTAD2, SF3B1, SF3B3, SFMBT2, SGCA, SGMS2, SH2D4B, SH3TC2, SHCBP1, SHROOM2, SI, SIDT1, SIM1, SIRPB1, SIRT2, SLC10A6, SLC13A4, SLC25A27, SLC26A11, SLC2A10, SLC30A7, SLC31A2, SLC47A1, SLC4A4, SLC5A10, SLC7A11, SLC7A2, SLC7A7, SLC8A3, SLCO2A1, SLCO4C1, SLITRK1, SLITRK2, SMAD2, SMAD4, SMARCA1, SMARCA4, SMC6, SMTNL2, SMYD1, SNX13, SOWAHD, SOX12, SOX9, SP3, SPACDR, SPATA31H1, SPATA6, SPATA6L, SPHKAP, SPIRE1, SPOCK2, SPRED1, SPTBN2, SQOR, SRC, SRRM4, SSBP3, SSTR1, SSTR2, ST3GAL6, ST8SIA4, STAB2, STAG3, STXBP4, STXBP5, SUFU, SULT1C2, SUOX, SUPT6H, SVIL, SYCP1, SYCP2L, SYNCRIP, SYT11, SYT14, SYT17, TAF5, TAP1, TAS2R14, TASOR2, TC2N, TCEAL6, TCERG1L, TCF4, TDRD5, TDRD6, TECTA, TEP1, TEX101, TFAP2D, TFPI, TGFB3, THAP8, THG1L, TMC1, TMC5, TMEM125, TMEM131, TMEM181, TMEM184C, TMEM47, TMOD1, TMPRSS9, TMTC3, TNFRSF21, TNN, TNNI1, TNXB, TOR1AIP2, TP53, TPO, TRERF1, TRIM4, TRIML1, TRIP12, TRMT11, TRPC6, TRRAP, TSHZ1, TSNAXIP1, TTC13, TTC21A, TTN, TXK, TXNDC5, TYK2, TYROBP, UBE2D1, UBL3, UBN2, UBR2, UGT2A3, UGT2B4, UPF2, UQCC1, USH2A, USP11, USP42, UTRN, VAMP4, VEPH1, VLDLR, VMA22, VN1R2, VPS13B, VWA8, VWF, VXN, WDFY3, WDFY4, WDPCP, WDR25, WDR91, WEE2, WFDC8, WIPF3, WTAP, XDH, XYLT1, ZBTB10, ZBTB38, ZBTB41, ZC2HC1C, ZC3H6, ZDHHC5, ZMYM3, ZNF160, ZNF205, ZNF221, ZNF229, ZNF280D, ZNF287, ZNF317, ZNF407, ZNF449, ZNF462, ZNF488, ZNF562, ZNF594, ZNF627, ZNF709, ZNF716, ZRANB2, ZSCAN23

Column: NIHMS374717-supplement-table_9.xlsx-Tier1-Supplementary_Table_9_List_of_non-silent_mutations_from_WGS_and_recurrence_screening
Caption: targeted by non-silent, recurrent, somatic mutations: 84% (n=41/49) are not yet implicated in medulloblastoma (**Supplementary Tables 9**)
Genes (93): ABCA4, ABCG1, ADGRB3, ALPK2, ANO6, APC, ASXL1, ATXN1L, AUTS2, BACH2, BRCA2, CACNA1D, CDH1, CDKN1A, CHD6, CHD7, CLTCL1, CREBBP, CSNK2B, CSRNP2, CTCF, CTNNB1, DDX31, DDX3X, DDX60, DEPDC5, DNAJB6, ELMO1, EML4, EPHA7, FCRL2, GABRG1, HDAC9, HTRA3, IFIT3, IRX2, JPH3, KAT6A, KAT8, KDM1A, KDM2B, KDM3A, KDM4C, KDM5A, KDM5B, KDM6A, KDM7A, KIF1A, KIF7, KMT2C, LRRC4C, LRRK1, LRRK2, MICAL2, MICAL3, MIPOL1, NCAPD2, NCAPD3, NCOR1, NKD2, NLRP5, NRF1, NRP1, OTOF, PARP2, PARP4, PBRM1, PCDHGB3, PFKP, PIK3CA, PRKAG2, PRLR, PTCH1, PTPRD, RAB11FIP1, REST, ROCK2, ROS1, RYR1, SF3B1, SLITRK1, SMAD2, SMARCA4, SPTBN2, SUFU, SYNCRIP, TP53, TPO, TRIP12, TRRAP, WDFY3, WDFY4, ZMYM3

Column: NIHMS374717-supplement-table_8.xlsx-Table_S7-Supplementary_Table_8_Germline_variants_detected_by_WGS
Caption: syndrome - was accompanied with a somatic mutation (germline APC Y935*/somatic deletion: WNT-subgroup #11, **Supplementary Table 8**)
Genes (22): ABCA4, AMBN, APC, ARHGAP29, B3GAT1, CDH1, CNGB3, DMPK, GSDMB, INO80, KDM3B, MAMDC4, NR4A2, NRAP, OBSCN, PREX2, SCN3B, SEZ6L, STAMBP, STK11, XKR6, ZNF532

Column: NIHMS374717-supplement-table_6.xlsx-Table_S5-Unnamed_10
Caption: the ‘discovery cohort’ detected 22,887 validated or high-quality somatic sequence mutations (SNVs and indels), 53**6**
Genes (149): ABCC4, ACAD10, ACADVL, ACSF2, ADAM7, ADGRB3, AEBP2, AGBL4, AKAP9, AOPEP, ATF7, ATP13A3, ATP6V1C2, ATP8A2, BARHL1, CABYR, CACHD1, CACNA2D1, CACNA2D3, CADPS2, CAMK2D, CBX1, CCDC144A, CCDC91, CCSER1, CDK14, CEMIP, CHST11, CLEC2B, CLSTN1, CPVL, CRHR1, CSMD1, CTDNEP1, CTDSPL2, CUX2, CXADR, CYP4B1, DCC, DDX10, DDX31, DEFB121, DENND11, DHX9, DLG4, DNAI2, DST, DTNA, DVL2, DYM, EBF4, ECE1, EPS8, ESPL1, ESRRG, ETV4, ETV5, ETV6, EXOC5, EYS, FAM110B, FAM229B, FAM91A1, FGF12, GALNT1, GAS7, GINS4, GLOD4, GPC6, GREB1L, GRID1, HDAC4, HROB, IFT81, IGDCC4, INTS2, KCNH4, KCNQ3, KCTD10, KMT2C, MAP3K3, MEGF11, METTL25, MOCOS, MTUS2, MYO16, MYO18A, MYO1D, MYRIP, NANP, NFATC3, NRG3, NTN1, PCCA, PIK3R1, PIK3R6, PITPNA, PLEKHM2, PPFIA2, PRPSAP2, PTPRD, PTPRG, PTPRZ1, RBP5, RHBDL2, RNF125, RNF170, RPS6KB1, SCUBE2, SDK1, SDK2, SEMA3C, SHB, SKA3, SLC14A1, SLC35D4, SLC47A2, SLC6A3, SORCS3, SRC, SRCIN1, SSH2, STAT5B, STAU2, STX8, SYT1, TACO1, TAF2, TEX26, TIMP2, TLCD3A, TTC7B, TTC8, TVP23B, TVP23C-CDRT4, UBTF, ULK2, USP32, USP4, VPS53, XPNPEP3, ZDHHC21, ZFPM2, ZIM2, ZMAT4, ZNF236, ZNF626, ZNF708, ZZEF1
